Gene lists read by software from the paper's tables and supplementary files (Rummagene). Names were converted to human gene symbols, whatever the organism studied; row order is not kept.

Genes (334): CDC42EP5, TSSK1B, LOC124909439, CLIC3, KLF8, S100A4, MFNG, VWF, PNCK, SNTG2, C4orf36, SMIM38, C10orf143, SH2D4B, CACNA1D, MYBPH, MS4A15, GAST, UPK1B, CSF2, EPM2A, IGFBP3, RPL36A-HNRNPH2, TRPV2, H4C16, ZBTB7C, TGM2, CMKLR2, HTR6, ANKRD63, SCARA5, COXFA4L3, DYDC2, GPER1, IGFBP5, LOC102723553, PLLP, HYAL1, POU2F3, KRT9, NT5DC4, PRSS36, DBP, PCDHA13, TIE1, DES, GPSM3, LMAN1L, CYP2F1, PCDHGA8, SLC2A3, FOLR1, LINGO3, WIPF1, TMEM140, SPIN2A, GJB4, CEACAM1, ALPP, PPP1R3G, FAM25A, FOXRED2, ACVRL1, CIMAP2, TRIM29, ANKRD34A, PSD4, MMP28, DKK3, GALNT4, SLC9A3, LGALS7B, RIMBP3C, PCDHGA6, CLMB, CTSE, LEMD1, C8orf44-SGK3, SMKR1, EBI3, GAS2, LCK, MYO7B, ALDH1A3, NDUFC2-KCTD14, CYTH4, TMSB15C, DMRT1, TCHH, FNDC10, GPR78, TCN1, HSD11B2, SYNE3, EFR3B, SLC2A14, CDA, EDN2, SPDYE2, UNC5A, CNTNAP2, TMEM265, TEX19, SLITRK2, CAVIN4, PCDHGA11, KLHL30, VSNL1, SAMD15, GSAP, SHC2, VSTM1, TRIM54, LYPD5, COL17A1, MYO16, SPNS2, SPICE1, FOXN4, GALNT12, CYP4F3, SBSN, TLN2, CKMT1B, ST6GALNAC5, CALHM3, S100A3, UNC13D, IL17D, UPK3BL2, UFSP1, RIGI, CD200R1, PLCH2, CCN3, GPR17, CEP295NL, GJB5, KRT13, PAPPA2, DYSF, WDR86, FGFBP1, MT1F, SH3TC2, HTRA1, SLPI, HSFX1, C1orf116, C21orf140, KRT17, H2BC26, RIMBP3, H4C12, MTCL3, SLC2A1, CPA4, CT47A1, PCDHA1, TERT, GNAT1, SNX21, NCF2, HS3ST1, PRF1, LRRC4B, RIN2, TPO, SPATA24, TNS4, LGI3, JDP2, EBF2, EGLN3, CPT1C, TM4SF18, GPD1, LIMS3, DDI2, SPDYE10, RAB27B, DKKL1, GPR20, TNFRSF9, PCDHA10, NRIP1, CALB2, ELF3, CLDN6, MMP17, LAMA3, ATP6V0A4, LSMEM1, PCDHA12, KRT81, SLC5A5, TSPAN11, TRHDE, SEC16B, ZSCAN10, BEST4, PCDHGA12, ITGB2, CFB, PTGIR, EIF4EBP3, XDH, KRT14, PTPRR, PNMA2, CXCR4, RAB19, CNN1, SPACA4, HSH2D, ADD2, ATF7-NPFF, KRT80, CAMK1G, KRT16, CSF2RA, SH2D3A, SH2D2A, ITIH4, ALOX12B, KRT7, CD79B, SMIM1, ASB18, EDAR, B3GAT2, C9orf50, PYCR3, CA9, CDK5R2, KLK10, PHYHIP, CKM, FLVCR2, S100A14, GDA, TMEM229B, CRLF2, TCERG1L, LYPD3, C11orf86, CHRNA9, KLK1, CT45A3, FGF1, ANGPT2, DEPP1, NKAIN1, GIPC3, HLA-DPA1, MEP1B, CHST4, ITGB4, CHRM5, CCDC187, CASP4, TNFRSF6B, FAM187A, PTGDS, CDSN, TFRC, PTPRN, ABCG1, CHAC1, THBS2, B3GALT4, FBLIM1, ZNF8, PLAAT2, DENND2A, MAL2, OLFML3, RASGRF1, FAM153A, TMEM125, TNFSF4, CD300C, CCNP, PLCB2, IL12B, HRC, STC1, SACK1A, LRRC10B, TST, IGFBP6, FAM186B, SERPINF2, ABLIM2, AVPI1, CCR6, HKDC1, CAMK2B, DNER, CCDC9B, HIF3A, CPN1, SCIMP, ZNF648, KRT32, B3GNT3, ABHD16B, ZBED2, GNGT2, ICAM1, WNT7A, CPHXL2, CREB3L1, ZNF385A, TSPAN1, FAM90A1, KRT6A, HSD3B7, KRT6B, PSORS1C2, APOL1, ADAMTS14, LRRC26, MLC1, FOXD3, VANGL2, H4C14, CELF5, PDE4C, NXF3, SPAG17, NOTCH4, SERPINA1, MEI1
Column: 41467_2023_41658_MOESM3_ESM.xlsx-upregulation-Gene_id
Caption: ELK4 can act as a transcriptional repressor to support cell growth20. To determine whether PYCR**1**  Supplementary Data 1

Genes (332): TMSB15B, FOLR1, B3GAT2, HIF3A, HSH2D, TCERG1L, DBP, LGALS7B, AVPI1, TLN2, SLC2A1, ADD2, RAB27B, GIPC3, NXF3, CDA, WIPF1, LEMD1, RAB19, H4C12, HTRA1, ABHD16B, ITIH4, EIF4EBP3, GALNT4, UFSP1, LRRC26, PLAAT2, LGI3, CCN3, ICAM1, HSD3B7, B3GNT3, TMEM265, CTSE, CKM, TSSK1B, HYAL1, FAM90A1, GSAP, NT5DC4, PYCR3, FAM153A, DYDC2, HLA-DPA1, RIN2, IL17D, PCDHGA6, KLF8, CHRNA9, KRT81, UPK1B, DEPP1, LYPD5, DES, BEST4, GPR20, COL17A1, EFR3B, KRT7, TRIM54, FAM25A, CHST4, UPK3BL2, CMKLR2, MLC1, SLC2A3, ZNF8, PTPRR, PPP1R3G, PLCH2, KRT32, CYP4F3, MFNG, CD79B, NOTCH4, SLITRK2, PDE4C, NCF2, TM4SF18, CEP295NL, CDSN, IL12B, HSFX1, TIE1, SMIM1, GAS2, HRC, SEC16B, GPER1, S100A3, ZBED2, TST, ABLIM2, CDK5R2, ASB18, TMEM229B, ZBTB7C, FBLIM1, MS4A15, ALPP, FOXRED2, SCIMP, TGM2, SMKR1, CHAC1, DNER, SERPINF2, CA9, WDR86, PSD4, UNC13D, RPL36A-HNRNPH2, RIMBP3, WNT7A, DENND2A, FOXN4, CALHM3, CT47A1, PLLP, C9orf50, SH2D3A, MYO16, OLFML3, SYNE3, CCR6, ACVRL1, CYP2F1, TSPAN1, TERT, FAM187A, PCDHGA12, TNFRSF6B, STC1, ATP6V0A4, SBSN, ITGB2, GPR78, HTR6, SLC2A14, TSPAN11, CACNA1D, SHC2, CSF2, S100A4, GNGT2, DDI2, GDA, GPR17, LYPD3, APOL1, TNS4, SPATA24, XDH, PNCK, TRPV2, SLPI, PCDHGA11, HS3ST1, KRT9, MTCL3, LCK, SH2D2A, CDC42EP5, SH3TC2, VWF, ZSCAN10, MMP17, MYBPH, KRT17, TNFRSF9, LAMA3, EBF2, TNFSF4, PCDHA12, TPO, TCN1, UNC5A, VSNL1, PCDHGA8, CLDN6, H2BC26, FAM186B, SLC9A3, C4orf36, CRLF2, CLIC3, CREB3L1, PTGIR, SLC5A5, LMAN1L, EDN2, MEI1, NOX5, PTGDS, C21orf140, MYO7B, GALNT12, PCDHA13, SPAG17, SAMD15, CAMK2B, ANKRD34A, KRT14, SPDYE2, KRT6B, SPACA4, CFB, PRF1, TMEM140, HSD11B2, ALDH1A3, MT1F, THBS2, SPIN2A, ELF3, PRSS36, ANKRD63, CCDC187, ABCG1, NDUFC2-KCTD14, KLHL30, ST6GALNAC5, FLVCR2, C10orf143, TMEM125, IGFBP5, DMRT1, FNDC10, RIMBP3C, DYSF, CAMK1G, PCDHA10, SPNS2, PTPRN, TRHDE, VANGL2, C1orf116, FOXD3, LRRC4B, LIMS3, MEP1B, IGFBP3, SCARA5, SACK1A, EGLN3, CXCR4, FGFBP1, CT45A3, CLMB, C11orf86, GNAT1, KRT80, CNN1, MMP28, COXFA4L3, KRT13, KRT6A, CALB2, EPM2A, EBI3, CIMAP2, RIGI, ATF7-NPFF, B3GALT4, NKAIN1, LRRC10B, LSMEM1, S100A14, PCDHA1, ZNF648, ITGB4, ADAMTS14, H4C14, TFRC, TRIM29, CASP4, ALOX12B, CD300C, POU2F3, GJB4, CKMT1B, SPICE1, GJB5, MAL2, GPD1, CELF5, PAPPA2, SPDYE10, PLCB2, TEX19, PSORS1C2, SNX21, CD200R1, PNMA2, NRIP1, SERPINA1, PHYHIP, DKK3, SH2D4B, GAST, TCHH, SMIM38, CRYZL2P-SEC16B, ZNF385A, C8orf44-SGK3, CCNP, CSF2RA, CPT1C, CAVIN4, RASGRF1, SNTG2, EDAR, KLK1, VSTM1, GPSM3, IGFBP6, LINGO3, DKKL1, CNTNAP2, ANGPT2, CPA4, KLK10, HKDC1, CEACAM1, CCDC9B, CPN1, KRT16, CYTH4, JDP2, FGF1, CHRM5
Column: 41467_2023_41658_MOESM3_ESM.xlsx-upregulation-Gene_name
Caption: ELK4 can act as a transcriptional repressor to support cell growth20. To determine whether PYCR**1**  Supplementary Data 1

Genes (169): TBC1D3I, PIK3R2, CD101, TACR1, LIMS4, PRKG1, PRR11, CCNB1, DMGDH, STPG2, RUMY1, RUMY4, DRC5, NMRK1, DOCK11, NUDT13, DLGAP5, SSC5D, CENPF, CFAP206, INSC, APOLD1, SYCP3, SNCA, SCG5, FBLL1, BCL2L2-PABPN1, ARL14, CENPE, PIR, TTC36, TICAM2, CRACDL, AMH, ADM5, SPTSSB, TPH1, SOAT2, GNB3, ESR2, UPP1, CITED1, ART5, SLC1A2, SERPINB2, HOXB5, WNK3, CENPA, SPEM3, KIF14, ASPM, SLC30A1, UBALD2, SEMA3E, DHH, CCL5, HCAR2, PLAG1, CCDC85A, PCDHA5, SPEF1, CEL, ZNF816-ZNF321P, IFI27, NEXN, H2AC20, KIF20A, ST8SIA6, EFNA5, CEMP1, GAS2L3, VLDLR, TMEM220, NEK2, NCAPD2, BAIAP2L2, ZFP2, H4C1, AS3MT, ANGPTL7, DEPDC1, ANKDD1B, SLC1A3, SLC4A8, UCN, CTSV, DUOXA2, LRRC8D, MEIOSIN, SCN3A, CDH17, BORA, TMEM238, FGF11, GFRA3, LRRC66, OTC, TRAF3IP3, NPB, TMEM272, KRTAP4-2, SPATA31F1, H4C11, EGF, L3MBTL3, HMMR, EGR2, POPDC2, RMDN2, RSAD2, KCNS1, SGO2, SAP25, TAGLN3, COL4A2, SLC2A12, PCDHA7, CFAP53, PON3, KRCC1, GNA14, SPP1, CYP26C1, SLC16A8, CERS3, RUMY2, ARHGAP19, UCP3, ST8SIA5, DCDC2B, NSUN7, H2AC14, SRPK3, RFPL4A, NME5, IMPG2, EFCAB6, SAXO2, LPAR6, SLC25A34, GNRH1, VEGFD, PIF1, LENEP, GRAMD1C, C11orf96, RUMY3, HCAR3, SLC43A2, NHLH1, HTRA3, PROCA1, COL20A1, TLX1, RASGRF2, SACK1D, CXCL3, H4C5, OR2A7, C2orf66, HAPLN2, PPM1E, SAPCD1, SPATA9, ZFP3, BRINP3, GSTA4, SPAG5, URGCP-MRPS24
Column: 41467_2023_41658_MOESM3_ESM.xlsx-downregulation-Gene_name
Caption: ELK4 can act as a transcriptional repressor to support cell growth20. To determine whether PYCR**1**  Supplementary Data 1

Paper: PMC10542766
